Source: Rummagene, which extracts columns of genes from supplementary tables. Genes are given as human symbols even where the study used another organism, and not in the table's order.

Genes (1932): A2ML1, A4GALT, AADAT, ABCA13, ABCB1, ABCB11, ABCB5, ABCD2, ABHD12B, ACE, ACHE, ACKR1, ACKR3, ACOX2, ACR, ACSBG2, ACSL6, ACTG2, ACTN2, ACVRL1, ACY3, ADAM23, ADAM33, ADAMDEC1, ADAMTS1, ADAMTS14, ADAMTS15, ADAMTS18, ADAMTS2, ADAMTS3, ADAMTS7, ADAMTS9, ADAMTSL2, ADARB2, ADCY1, ADCY2, ADD2, ADGRA2, ADGRB3, ADGRD1, ADGRE3, ADGRF1, ADGRF5, ADGRG6, ADGRL2, ADGRL3, ADM, ADRA2A, ADRA2B, ADRA2C, ADRB1, AFAP1L1, AGR2, AGRP, AGT, AGXT, AHSP, AIF1L, AIRE, AK5, AKAP19, ALAS2, ALDH1A1, ALDH1A3, ALOX12, ALOX15, ALPL, ALS2CL, AMN, AMOTL2, AMPH, ANGPT1, ANGPT2, ANGPTL2, ANK1, ANK2, ANKFN1, ANKK1, ANKRD18A, ANKRD18B, ANKRD63, ANKRD65, ANKRD7, ANO2, ANO5, ANO7, ANOS1, ANTXRL, ANXA3, ANXA5, ANXA8, ANXA8L1, AOC1, AOX1, APBA1, APBA2, APBB2, APCDD1, APLNR, APLP1, APOBEC3A, APOC1, APOC2, APOL4, APP, AQP1, AQP10, AQP6, AQP9, AR, ARC, AREG, ARG1, ARHGAP28, ARHGAP29, ARHGAP32, ARHGAP39, ARHGAP42, ARHGAP6, ARHGEF10L, ARHGEF15, ARHGEF26, ARL5C, ARPP21, ARSI, ARSL, ART3, ART4, ARTN, ASAH2, ASB9, ASGR2, ASPA, ASS1, ATP12A, ATP1A2, ATP1A4, ATP1B2, ATP2B3, ATP2C2, ATP6V0A4, ATP6V0D2, ATP7B, ATP9A, AVPR2, AXL, AZU1, B3GNT7, B4GALNT1, B4GALNT4, BAALC, BAG3, BAMBI, BASP1, BCAN, BCAR1, BCL11B, BCL6B, BDNF, BEND4, BEND6, BEST3, BEX1, BEX2, BEX3, BEX5, BGN, BMP2, BMP3, BMP4, BMPR1B, BMX, BPI, BRSK2, C14orf132, C19orf81, C1QA, C1QB, C1QC, C1QTNF1, C1QTNF2, C1QTNF4, C1orf141, C1orf226, C2orf66, C3orf70, C5AR1, CA1, CA2, CA4, CA8, CA9, CACHD1, CACNA1E, CACNA1H, CACNA2D1, CACNA2D3, CACNB2, CACNB4, CACNG8, CADM2, CADPS, CALCRL, CALD1, CALN1, CAMK1, CAMK2A, CAMK4, CAMP, CAPN13, CATSPERB, CAV1, CAV2, CAVIN1, CAVIN2, CAVIN3, CCDC144A, CCDC152, CCDC170, CCDC175, CCDC184, CCDC74A, CCDC74B, CCDC8, CCL18, CCL2, CCL22, CCL23, CCL24, CCL25, CCL3, CCL3L1, CCL3L3, CCL4L1, CCL4L2, CCN2, CCNA1, CCND1, CCNJL, CCR1, CCR2, CCR5, CCSER1, CD109, CD14, CD163, CD180, CD1A, CD1C, CD1D, CD1E, CD200, CD209, CD276, CD28, CD300C, CD300E, CD300LB, CD34, CD36, CD3D, CD3G, CD4, CD5, CD52, CD5L, CD70, CD86, CD8A, CD8B, CD9, CD96, CDA, CDC42BPA, CDC42EP1, CDCP1, CDH1, CDH11, CDH13, CDH2, CDH20, CDH4, CDH5, CDH6, CDH9, CDK15, CDKN2B, CDS1, CEACAM3, CEACAM6, CEACAM8, CEBPD, CEBPE, CEMIP, CEP15, CERS1, CES1, CETP, CFAP46, CFAP47, CFAP65, CFAP69, CFAP91, CFB, CFD, CFH, CFHR1, CGNL1, CGREF1, CH25H, CHI3L1, CHL1, CHRD, CHRDL1, CHRNA6, CHRNB4, CHST15, CHST3, CHSY3, CIBAR1, CIMAP1C, CKAP4, CLC, CLCN4, CLCNKB, CLDN10, CLDN19, CLDN5, CLEC10A, CLEC14A, CLEC1A, CLEC1B, CLEC3B, CLEC4C, CLEC4D, CLEC4E, CLEC4G, CLEC4M, CLEC5A, CLEC6A, CLEC7A, CLGN, CLIC6, CLNK, CLSTN2, CLTCL1, CLU, CMTM5, CNN3, CNNM1, CNRIP1, CNTN1, CNTNAP3, COBL, COL11A1, COL16A1, COL17A1, COL1A1, COL1A2, COL23A1, COL25A1, COL3A1, COL4A1, COL4A5, COL4A6, COL5A1, COL6A5, COL6A6, COL8A2, COLEC11, COLEC12, CP, CPA3, CPA5, CPA6, CPB1, CPE, CPED1, CPLX1, CPM, CPNE4, CPNE7, CPNE8, CPVL, CR1, CR1L, CRABP1, CRACD, CREB3L3, CRIM1, CRIP2, CRIP3, CRISP3, CRISPLD2, CRLF2, CRMP1, CRYAB, CRYGD, CRYM, CSF1, CSF1R, CSMD1, CSMD2, CSMD3, CSN1S1, CSPG4, CSRP2, CSTA, CTHRC1, CTLA4, CTNNA2, CTNNA3, CTSE, CTSG, CTSV, CUX2, CX3CR1, CXADR, CXCL1, CXCL10, CXCL11, CXCL12, CXCL2, CXCL3, CXCL5, CXCL6, CXCL8, CXCL9, CXCR1, CXCR6, CYBB, CYGB, CYP19A1, CYP1B1, CYP26A1, CYP27A1, CYP2J2, CYP2S1, CYP4F11, CYP4F12, CYP4F2, CYP4F22, CYP4F3, CYP7B1, CYTL1, CYYR1, DAAM2, DACH1, DAGLA, DAPL1, DCBLD1, DCBLD2, DCHS1, DCLK1, DCLK2, DCN, DCSTAMP, DDAH1, DDIT4L, DDO, DDR1, DDX3Y, DDX43, DEFA1, DEFA1B, DEFA3, DEFA4, DEFB1, DES, DHRS2, DHRS9, DIPK1B, DIPK2B, DKK2, DKK3, DLEU7, DLGAP2, DLK1, DLL3, DLX1, DLX2, DMKN, DMTN, DNAAF3, DNAH2, DNAH3, DNAH5, DNAH8, DNAJC12, DNAJC6, DNASE1L3, DNTT, DOC2B, DOCK1, DOCK6, DOK6, DOK7, DPEP1, DPP10, DPP4, DPPA4, DPY19L2, DPYSL3, DRC11, DSC1, DSC2, DSG2, DTNA, DTX1, DTX3, DUSP4, DUSP8, DYNC1I1, DYTN, DZIP1, EBF3, ECEL1, EDA, EDA2R, EDAR, EDIL3, EEF1A2, EFCC1, EFEMP1, EFHC2, EFNA1, EGF, EGFL7, EGR3, EGR4, EHD2, EIF1AY, ELANE, ELAPOR2, ELAVL4, ELN, ELOVL3, ELOVL4, ELOVL7, EMCN, EMILIN1, EML1, EMP1, ENHO, ENPEP, ENPP3, ENPP5, ENTREP1, ENTREP2, EPB41L3, EPB42, EPCAM, EPGN, EPHA3, EPHB2, EPHB3, EPHX2, EPHX4, EPN3, EPS8L3, EPX, EREG, ERFE, ERVFRD-1, ESAM, ESM1, ESPN, ESRRG, ETV1, ETV4, EVC, EVC2, EVPL, EXOC3L2, EXOC3L4, EYA1, F13A1, F2RL1, F2RL2, F2RL3, F3, F5, FAM110B, FAM110D, FAM124A, FAM169A, FAM171A1, FAM171B, FAM178B, FAM20A, FAM20C, FAM221B, FAM241B, FAT1, FAT4, FBLN1, FBLN2, FBN2, FBP1, FCAR, FCER1A, FCGR2B, FCGR3A, FCGR3B, FCN1, FCRL1, FCRLA, FER1L6, FERMT1, FFAR1, FFAR2, FFAR3, FFAR4, FGD2, FGD5, FGF13, FGF2, FGF7, FGF9, FGFR2, FGL2, FGR, FHDC1, FHIP1A, FHL2, FIBCD1, FJX1, FLNC, FLRT1, FLT4, FMOD, FNDC1, FNDC4, FOLR3, FOXA1, FOXC1, FOXI1, FOXL1, FPR1, FPR2, FPR3, FRAS1, FREM1, FRK, FRMD4A, FRMD6, FRMPD2, FSTL1, FUT3, FUT5, FXYD3, FXYD6, FZD2, FZD6, FZD8, FZD9, G0S2, GABBR1, GABRA4, GABRD, GABRE, GAD1, GAL, GAL3ST2, GALNT14, GALNT5, GALNT9, GALNTL6, GALR2, GALR3, GAS1, GASK1B, GATA1, GATA6, GATM, GBP7, GCKR, GCM1, GCNT4, GCOM1, GCSAML, GDF10, GDPD4, GEM, GFI1B, GFRA1, GFRA3, GGT5, GHR, GIMAP4, GIMAP7, GJA1, GJA3, GJA4, GJB6, GLB1L2, GLDN, GLIS3, GLRB, GLT1D1, GLYATL2, GNA14, GNAI1, GNAT1, GNG11, GNG12, GOLGA8M, GP9, GPA33, GPAT2, GPC3, GPC4, GPC5, GPC6, GPER1, GPM6A, GPM6B, GPR12, GPR15, GPR162, GPR173, GPR27, GPR34, GPR63, GPR85, GPRC5A, GRHL3, GRIK3, GRIK4, GRIK5, GRK1, GRM4, GRTP1, GSDME, GSE1, GSTM1, GSTM5, GSTT1, GUCY2C, GULP1, GYG2, GYPA, GYPB, GYPE, GZMA, GZMH, GZMK, H2AC25, H2AC7, H2BC26, HAS1, HBA1, HBA2, HBB, HBD, HBE1, HBG1, HBG2, HBM, HBQ1, HBZ, HCAR2, HCAR3, HDC, HDGFL3, HDX, HEMGN, HEPACAM2, HES1, HES4, HEY1, HEY2, HFM1, HGF, HHIP, HHIPL1, HIF3A, HK3, HLA-DQA2, HLA-DQB1, HLA-DQB2, HLF, HMCN1, HMGA2, HNMT, HOPX, HOXA10, HOXA11, HOXA2, HOXA3, HOXA4, HOXA5, HOXA6, HOXA7, HOXA9, HOXB2, HOXB3, HOXB4, HOXB5, HOXB6, HOXB7, HOXB9, HP, HPD, HPGD, HPGDS, HPR, HS3ST1, HS3ST4, HSPA12B, HSPB6, HTR1F, HTR2A, HTR3A, HTR7, HTRA1, HTRA3, HUNK, ICAM5, ICOS, ID4, IER3, IFI27, IFI44L, IFIT1B, IFITM3, IFNG, IGF2, IGF2BP1, IGF2BP3, IGFBP2, IGFBP3, IGFBP5, IGFN1, IGLL1, IGLL5, IGLON5, IGSF1, IGSF10, IGSF11, IGSF6, IKZF2, IL1A, IL1R2, IL1RN, IL23R, IL27, IL2RA, IL31RA, IL32, IL33R, IL36R, IL5RA, IL6, IL7, IL7R, INHA, INHBA, INPP4B, INPP5J, INTU, IQCJ-SCHIP1, IQSEC3, IRX1, IRX3, IRX5, ITGA2, ITGA2B, ITGA8, ITGA9, ITGB3, ITGB5, ITGB8, ITGBL1, ITIH5, ITK, ITLN1, ITM2A, IZUMO1, JAKMIP1, JAKMIP2, JAML, JCAD, JCHAIN, JPH1, KALRN, KASH5, KCNA5, KCNC3, KCNE1, KCNE5, KCNG2, KCNH2, KCNIP1, KCNIP3, KCNJ12, KCNJ15, KCNJ2, KCNK10, KCNK13, KCNK17, KCNQ2, KCNS1, KCNT2, KCTD12, KDM5D, KDR, KEL, KIAA1217, KIAA1755, KIF17, KIF1A, KIF26A, KIF26B, KIR2DL3, KIR3DL1, KIR3DL2, KIRREL1, KIRREL2, KIRREL3, KISS1R, KITLG, KL, KLC3, KLF1, KLF4, KLHDC8A, KLHL30, KLHL33, KLK1, KLRC2, KLRC3, KLRC4, KLRF1, KLRG2, KNDC1, KRT1, KRT17, KRT18, KRT23, KRT7, KRT72, KRT73, KRT8, KRT80, KRT86, KSR2, KY, L3MBTL4, LAMA4, LAMB2, LAMB3, LAMB4, LAMC1, LAMP5, LAPTM4B, LARP6, LBP, LCN10, LCN2, LCN8, LDLRAD2, LDLRAD3, LDOC1, LEF1, LGALS2, LGR4, LGSN, LHFPL6, LHX3, LHX6, LIF, LIFR, LILRA1, LILRA3, LILRA5, LILRA6, LILRB2, LILRB3, LILRB4, LIMCH1, LIN7A, LINGO2, LIPH, LIPN, LMCD1, LONRF2, LOX, LOXHD1, LOXL1, LOXL4, LPAR1, LPAR3, LPAR6, LPIN3, LPL, LPO, LRIG3, LRP1, LRP1B, LRP2, LRP6, LRRC25, LRRC32, LRRC49, LRRC7, LRRC8E, LRRK2, LRRN1, LRRN2, LRRN3, LSAMP, LTBP1, LTF, LUM, LURAP1, LY6K, LY86, LYPD6, LYVE1, LYZ, MACC1, MACROH2A2, MAEL, MAFB, MAG, MAGED4, MAGED4B, MAGI1, MAL, MALL, MALRD1, MAMDC2, MAOB, MAP1B, MAP2, MAPK15, MARCHF1, MARCKS, MARCO, MAS1, MATN4, MB21D2, MCAM, MCEMP1, MCOLN2, MCOLN3, MDFI, MDGA1, ME1, MECOM, MED12L, MEFV, MEGF10, MEI4, MEIS1, MEIS2, MESP2, MET, METTL24, METTL27, MEX3A, MFAP2, MFAP3L, MFAP4, MICU3, MISP, MKRN3, MLF1, MLNR, MLXIPL, MME, MMP13, MMP14, MMP17, MMP19, MMP2, MMP25, MMP28, MMP7, MMP8, MMP9, MMRN1, MN1, MNDA, MOBP, MOCS1, MORC1, MPDZ, MPEG1, MPIG6B, MPL, MPO, MPPED1, MPPED2, MPV17L, MPZL2, MRAS, MRC1, MS4A14, MS4A2, MS4A3, MS4A4A, MS4A4E, MS4A6A, MS4A7, MSLN, MSR1, MSX1, MT1E, MT1F, MT1G, MTARC1, MTARC2, MTMR11, MTUS2, MUC12, MUC16, MUC19, MUC4, MXRA5, MYBPH, MYBPHL, MYCL, MYCN, MYCT1, MYEF2, MYH10, MYH14, MYL4, MYL9, MYO16, MYO18B, MYO3B, MYOF, MYRF, MYRIP, N4BP3, NAP1L2, NAP1L3, NAV3, NBL1, NCAM1, NCF1, NCF2, NCS1, NDN, NDST3, NEBL, NECAB1, NECAB2, NECTIN4, NEFH, NEGR1, NELL2, NEO1, NES, NEU4, NFAM1, NFASC, NFATC4, NFIA, NFIB, NGEF, NHSL2, NID1, NIPAL4, NKAIN2, NKD2, NKX3-1, NLGN1, NLGN4X, NLRC4, NLRP12, NLRP2, NMU, NMUR1, NOG, NOS1AP, NOX5, NPAS3, NPDC1, NPPC, NPR3, NPTX1, NPTX2, NR2F1, NR2F2, NR4A1, NR4A3, NR5A1, NR5A2, NRG1, NRG4, NRN1, NRP1, NRXN2, NRXN3, NSUN7, NT5E, NTN1, NTNG1, NTNG2, NTRK1, NTRK2, NTRK3, NTSR1, NUAK1, NUDT10, NUDT11, NUP62CL, NUPR1, NXF3, NXPH3, OBSL1, ODAD2, OLAH, OLFM1, OLFM4, OLFML2A, OLIG1, OLR1, ONECUT2, OR13A1, OR13C5, OR2A7, OR2L13, OR2L2, OR2L3, OR2L5, OR2L8, OR52K2, ORM1, OSBP2, OSBPL6, OSCAR, OSR2, OTOF, OVOL1, P2RY12, P2RY13, P2RY2, P3H2, PACSIN1, PADI2, PADI3, PALM, PAPPA, PAQR5, PAQR9, PARD3B, PARVA, PAX5, PAX6, PAX8, PBX1, PCBP3, PCDH10, PCDH15, PCDH17, PCDH18, PCDH9, PCDHB10, PCDHB11, PCDHB13, PCDHB14, PCDHB15, PCDHGA4, PCDHGA5, PCDHGB1, PCDHGB2, PCDHGC4, PCDHGC5, PCLO, PCOLCE2, PCP4L1, PCSK1N, PCYT1B, PDE11A, PDE1A, PDE1C, PDE3A, PDE6H, PDGFD, PDIA2, PDK4, PDLIM4, PDZD2, PDZD7, PDZK1IP1, PDZRN3, PDZRN4, PEAR1, PEG3, PENK, PEX5L, PF4, PGAP4, PGBDF, PGC, PGLYRP1, PGM5, PHACTR3, PHLDA1, PHLDA2, PHOSPHO1, PID1, PIEZO2, PIMREG, PIR, PIWIL3, PKDCC, PKHD1L1, PKIA, PKLR, PKP2, PKP3, PLA2G1B, PLA2G2C, PLA2G2D, PLA2G7, PLA2R1, PLBD1, PLCB4, PLCH1, PLEK2, PLOD2, PLPP4, PLPP7, PLPPR3, PLS1, PLS3, PLSCR4, PMP22, PNMA5, PNMA6A, PNMA8A, PNMT, POGLUT2, POMC, POSTN, POU4F1, PPARG, PPARGC1A, PPBP, PPIC, PPL, PPP1R14A, PPP1R14C, PPP1R27, PPP1R3G, PPP1R9A, PPP4R4, PRAME, PRCD, PRDM16, PRDM5, PREX2, PRG3, PRICKLE2, PRKD1, PRKG1, PRLR, PRODH, PROK2, PROM1, PROS1, PRPH, PRPH2, PRR15, PRR16, PRR33, PRR35, PRRG1, PRRT4, PRRX1, PRSS12, PRSS21, PRTFDC1, PRTG, PRTN3, PRXL2A, PSMA8, PSORS1C1, PTAFR, PTGDR2, PTGER1, PTGER3, PTGES, PTGFRN, PTGIS, PTH1R, PTPN13, PTPN14, PTPN20, PTPN21, PTPN3, PTPRB, PTPRD, PTPRG, PTPRH, PTPRM, PTPRR, PTX4, PXDC1, PXDN, PYGO1, QPCT, QRFP, RAB17, RAB19, RAB39A, RAB3IL1, RAB6B, RADIL, RAET1E, RAG2, RAI14, RAMP1, RANBP3L, RAPGEF5, RARRES2, RASAL1, RASD2, RASSF4, RBFOX2, RBFOX3, RBM47, RBP1, RBP7, RBPMS, RBPMS2, RCAN2, RELN, RETN, RETREG1, RFLNA, RFTN2, RFX8, RGL3, RGMA, RGS13, RGS6, RHAG, RHBDF1, RHBDL3, RHCE, RHD, RHEX, RIMBP3C, RIPOR3, RLN2, RNASE1, RNASE2, RNASE3, RNASE6, RND3, RNF150, RNF175, RNF180, RNF182, RNF212, RNF217, ROBO1, ROBO2, ROBO4, ROR1, ROR2, RORA, RORB, RPH3A, RPS4Y1, RRAD, RSPO1, RSPO4, RTL3, RTL8B, RTL8C, RTL9, RTN1, RTN4R, RUFY4, RUNX1T1, RXFP1, RYR2, RYR3, S100A10, S100A12, S100A16, S100A3, S100A8, S100A9, S100P, S1PR3, SACK1A, SALL4, SAMD11, SAMHD1, SASH1, SAXO5, SCARA3, SCG2, SCG3, SCGB3A1, SCHIP1, SCIMP, SCIN, SCN2A, SCN5A, SCN7A, SCN9A, SCRN1, SCUBE1, SDC2, SDK2, SDR42E1, SDS, SEC14L4, SEC14L5, SEC16B, SECTM1, SEL1L2, SELENBP1, SELENOP, SEMA3C, SEMA3D, SEMA5A, SEMA5B, SEMA6D, SERP2, SERPINA1, SERPINB10, SERPINB2, SERPINE1, SERPINI2, SEZ6L, SFRP1, SFRP5, SFTPD, SGMS2, SH2D1A, SH2D4A, SH3BGRL2, SH3BP4, SH3RF2, SHANK1, SHANK2, SHANK3, SHC2, SHD, SHISA2, SHISA7, SHOX2, SHROOM2, SHROOM3, SHROOM4, SHTN1, SIGLEC1, SIGLEC11, SIGLEC12, SIGLEC7, SIGLEC8, SIGLEC9, SIPA1L2, SIRPB1, SIRPB2, SIRPD, SIRPG, SKIDA1, SLAIN1, SLAMF9, SLC11A1, SLC12A3, SLC13A5, SLC15A3, SLC16A2, SLC16A8, SLC16A9, SLC17A7, SLC18A1, SLC18A2, SLC1A7, SLC22A11, SLC22A15, SLC22A23, SLC22A3, SLC22A31, SLC24A3, SLC25A21, SLC26A9, SLC27A6, SLC28A3, SLC2A10, SLC2A4, SLC30A10, SLC35D3, SLC35F3, SLC35G1, SLC35G2, SLC37A2, SLC40A1, SLC44A3, SLC44A5, SLC45A1, SLC46A2, SLC4A1, SLC4A10, SLC52A3, SLC5A10, SLC5A9, SLC6A12, SLC6A19, SLC7A10, SLC7A11, SLC7A2, SLC7A3, SLC7A7, SLC8A1, SLC8A3, SLC9A2, SLC9A3, SLC9C1, SLCO2A1, SLCO2B1, SLCO5A1, SLFN14, SLIT2, SLIT3, SLITRK4, SLITRK5, SLPI, SMARCA1, SMC1B, SMIM3, SMPDL3A, SMTNL2, SNCAIP, SOHLH2, SORCS1, SORCS2, SORT1, SOWAHC, SOWAHD, SOX11, SOX30, SOX8, SOX9, SP7, SPAG17, SPAG6, SPARC, SPARCL1, SPATA18, SPDYC, SPIN3, SPINK2, SPINK4, SPMAP2L, SPOCK1, SPOCK3, SPP1, SPRED1, SPRY1, SPRY4, SPSB4, SPTA1, SPTB, SPTBN2, SPTLC3, SRGAP1, SRMS, SSTR2, ST18, ST6GAL2, ST6GALNAC1, STAB1, STAB2, STAC, STEAP4, STK32B, STK33, STON2, STOX2, STRA6, STX1A, STXBP1, STXBP5L, STXBP6, SUCNR1, SULF2, SULT1C2, SULT1C4, SULT2B1, SULT4A1, SV2B, SVEP1, SYCP2L, SYDE1, SYDE2, SYN1, SYNE2, SYT17, SYT2, SYT3, SYT6, SYTL4, TAC3, TACC2, TACSTD2, TAL1, TAMALIN, TANC1, TARM1, TAS2R10, TBC1D12, TBX3, TBXA2R, TC2N, TCEAL9, TCF15, TCHH, TCL1A, TCN1, TDRD10, TDRD9, TEAD1, TEAD4, TEK, TENM2, TENM3, TENM4, TEX15, TFCP2L1, TFR2, TGFBI, TGM3, TGM5, THAP10, THBS1, THBS2, THBS4, THEMIS, THNSL2, THRB, THSD4, THSD7A, THY1, TIFAB, TIMP3, TIMP4, TINAGL1, TIPE3, TJP1, TKTL1, TLCD4, TLCD5, TLR5, TLR8, TM4SF1, TMCC2, TMEM108, TMEM121B, TMEM150C, TMEM151A, TMEM158, TMEM163, TMEM176A, TMEM176B, TMEM204, TMEM40, TMEM51, TMEM52B, TMEM74B, TMEM92, TMEM98, TMIE, TMIGD2, TMPRSS4, TMSB4Y, TMT1B, TMTC1, TMTC2, TNC, TNFRSF12A, TNFRSF17, TNFRSF19, TNFSF11, TNN, TNNI3, TNNT1, TNR, TNS4, TOM1L1, TP53AIP1, TP53TG3D, TP63, TP73, TPBG, TPD52L1, TPPP, TPPP3, TPSAB1, TPSD1, TRAT1, TREM1, TREM2, TREML4, TRH, TRIM10, TRIM15, TRIM29, TRIM54, TRIM63, TRIM71, TRMT9B, TRNP1, TRO, TRPC6, TRPM3, TRPM4, TRPM5, TRPM6, TRPV4, TSHZ3, TSKS, TSLP, TSPAN12, TSPAN2, TSPAN6, TSPAN7, TSPAN9, TSPO2, TSPYL5, TTLL10, TTLL6, TTLL7, TTLL8, TUBAL3, TUBB1, TUBB8, TUSC1, TUSC3, TWIST1, UBXN10, UCHL1, UCN2, UGGT2, UGT3A2, ULBP2, UMODL1, UNC13B, UNC5C, UPK3A, URAD, UROC1, USP9Y, UTF1, UTS2, UTY, VANGL2, VAT1L, VCAM1, VCAN, VEGFC, VENTX, VEPH1, VGLL3, VLDLR, VNN1, VNN2, VPREB1, VPS37D, VSIG4, VSTM1, VWA1, VWA3B, VWDE, WDR17, WIPF3, WNT5A, WNT6, WNT7A, WNT9A, WSCD1, WWC2, XIRP1, XIRP2, XK, XKR3, YAP1, YBX2, ZC3H12B, ZCCHC12, ZDBF2, ZDHHC11B, ZDHHC15, ZFHX4, ZFPM2, ZFY, ZFYVE9, ZNF112, ZNF135, ZNF154, ZNF205, ZNF215, ZNF229, ZNF257, ZNF334, ZNF366, ZNF385B, ZNF385D, ZNF415, ZNF418, ZNF462, ZNF488, ZNF503, ZNF521, ZNF532, ZNF536, ZNF595, ZNF608, ZNF626, ZNF667, ZNF683, ZNF703, ZNF704, ZNF711, ZNF835, ZNF860, ZNF90, ZNF98, ZSCAN23
Column: 41588_2023_1640_MOESM4_ESM.xlsx-Supplementary_Table_15-Unnamed_14; 41588_2023_1640_MOESM5_ESM.xlsx-Extended_data_Fig_5_source_data-Unnamed_4

Genes (33): ASXL1, BCOR, BRAF, CBL, CCND2, CCND3, CEBPA, CTCF, DNMT3A, FLT3, GATA2, IDH1, IDH2, KDM6A, KIT, KMT2C, KRAS, LZTR1, MGA, MYC, NF1, NRAS, PHF6, PTPN11, RAD21, RIT1, RUNX1, SETD2, TET2, TP53, U2AF1, WT1, ZFP36L2
Column: 41588_2023_1640_MOESM4_ESM.xlsx-Supplementary_Table_17-Unnamed_4

Genes (26): ASXL1, BCOR, BCORL1, DNMT3A, ETV6, EZH2, FLT3, IDH1, KRAS, LZTR1, MLLT10, NF1, NOTCH1, NRAS, PHF6, PIK3R1, PTPN11, RUNX1, SPI1, STAT5B, SUZ12, TET2, TP53, U2AF1, USP42, WT1
Column: 41588_2023_1640_MOESM4_ESM.xlsx-Supplementary_Table_20-Unnamed_4; 41588_2023_1640_MOESM5_ESM.xlsx-Fig_6_source_data-Fig_6b_Frequencies_and_GRIN_results_for_somatic_gene_alterations_in_Unclassified_category

Genes (7): AFDN, ELL, KDM5A, MLLT1, MLLT10, MLLT3, NSD1
Column: 41588_2023_1640_MOESM4_ESM.xlsx-Supplementary_Table_22-Unnamed_12

Genes (6): AFDN, ELL, MLLT1, MLLT10, MLLT11, MLLT3
Column: 41588_2023_1640_MOESM4_ESM.xlsx-Supplementary_Table_24-Unnamed_3

Genes (15): ANKRD26, CBL, CEBPA, DDX41, ETV6, GATA2, KRAS, NF1, NRAS, PTPN11, RIT1, RUNX1, SAMD9, SAMD9L, TP53
Column: 41588_2023_1640_MOESM4_ESM.xlsx-Supplementary_Table_26-Supplementary_Table_26_List_of_candidate_genes_for_germline_mutations

Genes (124): ACIN1, ADAMTS7, ARID1A, ARID1B, ARID2, ASXL1, ASXL2, ATF7IP, ATRX, BCOR, BCORL1, BRAF, BRCA2, CBFB, CBL, CCND1, CCND2, CCND3, CDKN1B, CDKN1C, CEBPA, CHD4, CHEK2, CIC, CNOT3, CREBBP, CSF1R, CSF3R, CTCF, DDX3X, DDX41, DHX15, DNM2, DNMT3A, EED, EP300, ETV6, EZH2, FBXW7, FLCN, GATA1, GATA2, GIGYF2, GNB1, H3-3A, HDAC7, HDAC9, HNRNPK, HRAS, IDH1, IDH2, IKZF1, IL7R, JAK1, JAK2, JAK3, KDM6A, KIT, KLF4, KMT2A, KMT2C, KMT2D, KRAS, LZTR1, MGA, MLLT1, MPL, MUTYH, MYC, MYCN, NCOR1, NF1, NONO, NOTCH1, NPM1, NRAS, NSD2, PHF6, PHIP, PIK3CA, PIK3R1, POLD1, PTPN11, RAD21, RB1, RBM10, RIT1, RUNX1, SAMD9L, SCN9A, SETBP1, SETD2, SF3B1, SH2B3, SMARCA4, SMARCB1, SMC1A, SMC3, SOS1, SPI1, SPOP, SRCAP, SRSF2, STAG2, STAT5B, SUZ12, TCF3, TEP1, TET2, TP53, TRAF7, TRRAP, TSC1, U2AF1, U2AF2, UBA2, UBTF, USP9X, WNK1, WT1, ZBTB7A, ZFP36L2, ZNF687, ZRSR2
Column: 41588_2023_1640_MOESM5_ESM.xlsx-Fig_1_source_data-Unnamed_7

Genes (95): AFDN, ARID1A, ASXL1, ASXL2, BCL11B, BCOR, BCORL1, BRAF, CBFA2T2, CBFA2T3, CBFB, CBL, CCND1, CCND2, CCND3, CEBPA, CREBBP, CSF3R, CTCF, DEK, DHX15, DNM2, DNMT3A, ELL, EP300, ERG, ETV6, EWSR1, EZH2, FEV, FUS, GATA1, GATA2, GIGYF2, GLIS2, HNRNPH1, HNRNPK, IDH1, IDH2, IKZF1, JAK1, JAK2, JAK3, KAT6A, KDM5A, KDM6A, KIT, KMT2A, KMT2C, KMT2D, KRAS, LZTR1, MECOM, MGA, MLLT10, MLLT3, MNX1, MPL, MRTFA, MYC, MYH11, NCOA2, NF1, NOTCH1, NPM1, NRAS, NSD1, NUP214, NUP98, PHF6, PICALM, PML, PTPN11, RAD21, RAP1GDS1, RARA, RB1, RBM15, RIT1, RUNX1, RUNX1T1, SETD2, SF3B1, SMC1A, SMC3, STAG2, SUZ12, TET2, TP53, U2AF1, UBTF, WT1, ZBTB7A, ZFP36L2, ZNF687
Column: 41588_2023_1640_MOESM5_ESM.xlsx-Fig_1_source_data-Fig_1e_Gene_and_Patient_annotations

Genes (66): ARID1A, ASXL1, ASXL2, ATRX, BCOR, BCORL1, BRAF, CBL, CCND1, CCND2, CCND3, CEBPA, CREBBP, CSF3R, CTCF, DHX15, DNM2, DNMT3A, EP300, ETV6, EZH2, GATA1, GATA2, GIGYF2, HNRNPK, IDH1, IDH2, IKZF1, JAK1, JAK2, JAK3, KDM6A, KIT, KMT2C, KMT2D, KRAS, LZTR1, MGA, MPL, MYC, NCOR1, NF1, NOTCH1, NPM1, NRAS, PHF6, PTPN11, RAD21, RB1, RIT1, RUNX1, SETD2, SF3B1, SMC1A, SMC3, STAG2, SUZ12, TET2, TP53, U2AF1, UBTF, USP9X, WT1, ZBTB7A, ZFP36L2, ZNF687
Column: 41588_2023_1640_MOESM5_ESM.xlsx-Fig_4_source_data-Unnamed_19; 41588_2023_1640_MOESM5_ESM.xlsx-Fig_4_source_data-Unnamed_29; 41588_2023_1640_MOESM5_ESM.xlsx-Fig_4_source_data-Unnamed_54

Genes (35): ASXL1, ASXL2, BCOR, BRAF, CBL, CCND2, CCND3, CEBPA, CTCF, DNMT3A, EP300, ETV6, GATA2, IDH1, IDH2, KDM6A, KMT2C, KRAS, LZTR1, MGA, MYC, NF1, NRAS, PHF6, PTPN11, RAD21, RIT1, RUNX1, SETD2, STAG2, TET2, TP53, U2AF1, WT1, ZFP36L2
Column: 41588_2023_1640_MOESM5_ESM.xlsx-Fig_5_source_data-Unnamed_7; 41588_2023_1640_MOESM5_ESM.xlsx-Fig_5_source_data-Unnamed_27

Genes (61): ASXL1, ASXL2, ATRX, BCOR, BCORL1, BRAF, CBL, CEBPA, CIC, CNOT3, CSF1R, CSF3R, CTCF, DNMT3A, ELMO1, ETV6, EZH2, GATA2, GNB1, HDAC7, IDH1, IKZF1, JAK1, JAK3, KDM6A, KMT2C, KRAS, LRP6, LZTR1, MYC, NCOR1, NF1, NOTCH1, NRAS, PHF6, PIK3R1, PTPN11, RAD51B, RB1, RCOR1, RIT1, RUNX1, SETBP1, SETD2, SF3B1, SH2B3, SMARCA4, SMC1A, SMC3, SOS1, SPI1, SRSF2, STAG2, STAT5B, SUZ12, TECPR2, TET2, TP53, U2AF1, WT1, ZRSR2
Column: 41588_2023_1640_MOESM5_ESM.xlsx-Fig_6_source_data-Unnamed_8

Genes (66): ACTB, ARID1A, ASXL1, ASXL2, ATRX, BCOR, BCORL1, BRAF, BRCA2, CBFB, CBL, CCND2, CEBPA, CREBBP, CSF3R, CTCF, DHX15, DNM2, DNMT3A, EP300, ETV6, EZH2, FBXW7, FLT3, GATA1, GATA2, GIGYF2, HNRNPK, IDH1, IDH2, IKZF1, JAK1, JAK2, JAK3, KDM6A, KIT, KMT2D, KRAS, LZTR1, MGA, MPL, MYC, MYCN, NF1, NPM1, NRAS, PDS5B, PHF6, PIK3R1, PTPN11, RAD21, RIT1, RUNX1, SETD2, SF3B1, SMC1A, SMC3, STAG2, STAT5B, SUZ12, TET2, TP53, U2AF1, WT1, ZBTB7A, ZFP36L2
Column: 41588_2023_1640_MOESM5_ESM.xlsx-Extended_data_Fig_1_source_data-Unnamed_7

Genes (90): AFDN, ARID1A, ASXL1, ASXL2, ATRX, BCL11B, BCOR, BCORL1, BRAF, CBFA2T3, CBFB, CBL, CCND1, CCND2, CCND3, CEBPA, CREBBP, CSF3R, CTCF, DEK, DHX15, DNM2, DNMT3A, ELL, EP300, ERG, ETV6, EZH2, FUS, GATA1, GATA2, GIGYF2, GLIS2, HNRNPK, IDH1, IDH2, IKZF1, JAK1, JAK2, JAK3, KAT6A, KDM5A, KDM6A, KIT, KMT2A, KMT2C, KMT2D, KRAS, LZTR1, MECOM, MGA, MLLT1, MLLT10, MLLT3, MLLT6, MPL, MRTFA, MYC, MYH11, NCOR1, NF1, NOTCH1, NPM1, NRAS, NSD1, NUP214, NUP98, PHF6, PICALM, PTPN11, RAD21, RB1, RBM15, RIT1, RUNX1, RUNX1T1, SETD2, SMC1A, SMC3, STAG2, SUZ12, TET2, TP53, U2AF1, UBTF, USP9X, WT1, ZBTB7A, ZFP36L2, ZNF687
Column: 41588_2023_1640_MOESM5_ESM.xlsx-Extended_data_Fig_2_source_data-Unnamed_1; 41588_2023_1640_MOESM5_ESM.xlsx-Extended_data_Fig_2_source_data-q-values_from_Fisher_s_exact_test_two-sided_and_Benjamini-Hochberg_adjustment

Paper: PMC10864188 (part 2 of 3)
